Paper: PMC10164940
Source: Rummagene, which extracts columns of genes from supplementary tables. Genes are given as human symbols even where the study used another organism, and not in the table's order.

Column: fnmol-16-1172197.nxml--Gene
Genes (11): APP, C9orf72, DCTN1, HTT, KIF5A, MAPT, SNCA, SOD1, TARDBP, TUBA4A, VAPB
